Paper: PMC12392279
Gene lists read by software from the paper's tables and supplementary files (Rummagene). Names were converted to human gene symbols, whatever the organism studied; row order is not kept.

Column: Table_3.xlsx-Sheet1-Table_S3_Select_the_genes_for_signal_screening
Genes (827): DAB1 HBM ARPC1A PTPN12 PTPRH PDGFRA BANF1 OGFOD2 AGBL4 HTRA1 SYT7 ERBB2 CYP27B1 DOCK7 GSTT4 ASTN2 RPL23A MPI AP2S1 GNAO1 FNIP1 TENT4B DNAJA1 CDH12 ALKBH5 RP1 FAM89B GAS2 SUMF1 USP18 XRRA1 IL5RA UBE2U PJVK ADCY2 ALDH2 P4HB MAGEF1 C4B_2 GJB6 PSMD10 PFDN4 FANCA ASXL2 ZDHHC23 MPG ECT2L RPS4X FUZ NDST2 METTL1 ZFYVE1 MAGI1 EPHA6 TCAP GDF7 ITFG2 ZNF23 PROB1 DNMT3L SCYL1 ARPC2 CCNJ TCEA2 RPL4 RAD50 IFT88 BTRC MAP3K2 PPP1R18 HIPK2 KCNH5 CPT1C SPATA31E1 MC1R ASB15 CEACAM6 CPLX1 NR3C1 SPATA33 IL13 LY75 LATS2 PPDPF CCNB1 CDC16 HDAC8 ADK COMMD1 FGFRL1 GALNTL6 SLC49A3 AQP12B CALCA MIDEAS TNIK NRM INSC PDSS2 LRP1B KCNMB2 CXCL17 CIBAR1 SGSH DUSP22 SCAMP5 NEO1 RAB28 LSM6 TAFA2 RBM25 TSPAN8 EFNB2 CRIP1 RFXAP CACNA2D3 DEF8 SKA3 POFUT3 HSPD1 CCSER1 CUX1 PRPSAP2 PHKA1 ELOB SET MAP4K5 SECISBP2L VPS13A ZCCHC24 POLR1F SNX12 TSFM CNOT2 FHIT AKR1B1 CNTLN ASPSCR1 CFAP91 PPP1R10 RFX1 SEC24C RAB11B ARHGAP15 NXNL2 CCDC28A SOX18 GNPNAT1 MSX1 MAP3K8 IL22RA2 KCNE1 BTBD16 PDF CLECL1 TYRO3 MTA1 SCAPER LRRC7 DNAJC15 CDK10 JCAD TULP3 CHCHD6 MLEC RAB39A PCGF3 NSA2 FOXN3 SIGLEC5 MRPL57 MYADML2 AZIN1 HNRNPK FILIP1L TUBB3 CXCL1 ATP5MK PRICKLE4 GFPT1 HNRNPM BRCC3 PSMG3 SLC26A11 RPL13 MAPKAPK5 TRPM6 KCNJ10 ENPP1 CCT4 RAB7B ARNT2 WASF3 NBAS IPO8 NMRAL1 DXO STARD13 CCDC39 PRKD1 PRKRA HBZ SLC26A1 PLAU PPFIA1 DYNLRB1 DLX1 ZMYM2 TNNI3 REC114 SUSD2 FLT3 SRSF3 IL1RAP PSMD8 KCTD2 TRPS1 DUSP28 EPHA5 DSCC1 MYO5B DPEP1 IL4I1 NPY GABRR1 CSK TTC14 UTP14A BLOC1S5 NAA38 HDLBP FSTL5 TNXB RPS3A ARHGEF26 KYNU PPFIA4 CCDC186 FKBP7 HSFX3 TMEM175 RAET1E DOCK1 PHTF2 ADAMTSL3 SLC6A17 HLA-DQB2 CDX2 MYL12B HHIP MRPL3 SYT5 CISD1 CCDC117 RCOR3 FTH1 ANXA2 SNTB1 CDK12 PLEKHA5 TRIM65 GLRX2 IRAG1 GTF2A2 DIS3L2 GPR35 ADCY7 NRXN3 RO60 HACD4 CSNK2B TMEM67 ATL1 LLGL1 TUSC3 TMEM69 ZNF322 HNRNPA2B1 ZFP30 AGAP2 LUC7L OPRM1 RPP25 ALYREF MANBA HSPA8 UBE2D3 ZNF280D SLC22A7 EBF1 GRAMD1C AFAP1L2 SPIRE2 MAFG POFUT4 KCNJ9 NEK7 IDUA SS18L1 PLEKHA1 SH3RF1 FANCF NGDN FBXL3 STYX SPATS2 RCSD1 BRSK1 ABCA3 SLC45A3 SETMAR BANK1 COG8 CORO7 PSME3IP1 RBMS3 SLC16A2 SPSB4 LTBP3 PITPNM2 ACSL6 NELFE VWA8 PHF10 KCNAB3 SHMT1 IZUMO2 NUFIP2 IFNW1 ADGRL2 DEPDC4 TCFL5 KLHL27 ATF5 ARHGEF37 CHAMP1 CDIP1 DPM1 ZNF345 DACH1 PCYT2 PPP2R3B ITPKB TNFAIP3 IPMK PAPLN SLC13A2 CISD2 TAFA5 CPO NCOR2 GPBP1L1 ARL14EPL HMGN1 MIX23 DNAH14 SRF USO1 TNNT1 NT5C AADAC ARMC7 TOP3A CDKAL1 RAB2A TMEM181 NCOA1 UTP18 PPM1M CYP2B6 SMAD5 UGT2B4 UCKL1 TAF2 CAMK2G RBM12B AGPAT2 MYL9 CARD14 SPIN1 OR52A5 SAV1 FOXM1 HAT1 C4A SGCZ PUS7 SPATA2L REXO5 DCAF8 PIK3C2G REPS1 KIF1A MGAT4C KIF27 URAD PAX3 MGA RPS26 TMED6 DGKG LRTM1 EPS8L1 ANAPC11 CPNE4 MYOG RSBN1L LHFPL3 CCDC88C PTPRN2 RLN3 PNKP XBP1 PRMT1 MYO15A RDH13 NKX2-1 TCF25 BTBD9 CHMP1A ADNP SUCNR1 IFNGR1 OSBPL11 GLIS3 GSAP CA14 MAGEB10 ELK4 DDX1 ZBTB12 GRAMD4 BRD7 ARHGDIA CHEK2 CCDC191 ZDHHC20 EBF2 PRCP ZNF697 DNAAF3 CERK NR1I2 VCL PPIA SIPA1 BRINP3 RORB TRIP12 PLEKHO1 GNA14 SCEL CUTA UBQLN1 CHD3 TTI2 CATSPERG PRELID1 TET3 ADORA1 ESD KDM6B VRK3 MLH1 HFE TPD52L2 CABIN1 CFLAR GALK1 ERO1A PM20D1 TFAP2C ADAMTS9 TDRD1 KCNE2 CRIP2 PGC NIP7 KCNK7 DNAJA3 ZNF518A RBBP4 B3GNT2 GSK3B ITGA1 RRAS2 RPS7 KIF13B CDK4 OR5D13 MTTP PPP1R9A ARID1B GLDN HNRNPA1 AVIL SEC14L1 DHX16 TIMM29 PDE6B DNAAF6 SLC26A9 FLII SPCS2 ZRANB1 BCAS1 ZNF318 IFNLR1 FRS3 ARL6IP4 BMP3 CRIP3 GNL1 RNF145 IARS1 GJB7 PAN3 UCHL5 PCNX3 MRPL58 FGF5 SLC17A2 DYNLT2 CISD3 NRIP2 ZNF473 AP3S1 RAB1A ANKMY1 SYT10 GGN ARGLU1 KMT2E TTN PNMT EEF2 DDIAS TRIM38 MAGED4 CYB5B PYCR1 LMO7 SORBS2 PTOV1 MRAS OR52A1 KLHL1 FOCAD CDH9 AP1AR AGTPBP1 CRYBA1 DNAL1 RGS19 CCT6A NLK IFNA14 MCC TPT1 PLEKHA3 KCNH1 NGF UPF3B FMN1 TMEM121 TTBK1 PKD2L2 DEPTOR LMOD2 CRIM1 XPO4 NPB TMEM60 ADAM20 RLIM TMEM45A COL9A3 SMCR8 CRYL1 DPYD ABCF1 CTNNA3 CNTN4 EHBP1L1 RPL10 FANCL BLNK ZNRF3 RYR2 GJB2 PRPF6 XKR5 IL1R2 PUS1 GLIS1 SLC35F2 ATP1A4 ACADS TERF2 GLIS2 TLR9 FAM219B TBC1D17 WDR82 CUL5 ATP5PD DNAH5 WDR27 CA13 ADRA2A TFEB CHRDL1 BST1 SLC16A5 MAN2B2 KIAA1328 METAP1D ITGB4 APH1A ABCC4 NUP62 ANP32E LKAAEAR1 NALF1 AP2A1 GSTT1 PGK2 SHOC2 CYP21A2 HIF1A ZNF276 DLX2 RHNO1 VPS9D1 FAM13B LRCH1 CDK13 MICU2 SI NPAS1 SKIC2 PRKG2 MRGBP SLC24A3 CCDC73 RAD51C SPAG16 MIEF2 CPNE2 AFF2 TBC1D22A JMJD1C SCYL2 BCAS4 H2BC14 CHCHD1 UNK ERMARD ZFHX2 CFB H1-4 SCAMP2 IL6 TLL1 MAGI2 GPC1 PARPBP ULK1 DDT ZSWIM8 DTNB RFX3 LRBA HMOX2 FAXC ATM IDO2 GMDS KIFC1 TRMT10A SPATA31F1 RAD51B ABHD16B TOLLIP CDH10 GPR137C HBQ1 ANKRD26 EBP ARHGAP20 FMNL2 UNC13D TMEM196 AGPAT5 PID1 FAM120A CAPN10 HTR2A MED25 RAB8B GJA3 NEUROD2 MBTD1 EGFL7 MAK16 PRR23B FARP2 SUCLA2 ZBTB9 DYNLT1 PHIP VPS45 DNAJC21 IGSF8 SYTL3 RNPEPL1 NPM1 DDX10 TBX15 ZNF512B DGKQ ZNF850 PEX5L VWA5A MFNG SYNGAP1 EID1 AGT CA1 CEACAM21 TAT FKBP4 FLOT1 VASN COMMD4 MMP17 NFIA TET2 GDPD4 CEP162 SLC20A2 RNF182 KCNMB4 PDX1 NTSR1 NBEA COG2 NPTN WARS2 HAS2 ZNF292 ARHGEF4 ESRRB SLC60A1 ABRACL NRP2 SPECC1 RASA3 RPL23 PSMC6 PGAP3 SPCS3 DNAJC19 TUBB2A EEF1A1 SLIT1 TWF2 BOLA3 TSKS FRY ROBO2 ALAS1 GAK REG3G FZD3 RELA ACKR3 SPRED3 PPP1R1B CARD10 TM6SF1 PTK7 APH1B EHMT2 ANGPTL4 KANSL1 SLC6A16 CTBP2 CIAO2B CDK5RAP2 MYH7 COL11A1 MEGF9 UNC119B JMY OSR1 RSPRY1 DPP10 FLRT3 EZR PMCH ZNRD2 ATP8A2 DNAJC5 OGFR COX5A GNL3L CSH1 USP38 GGT1 MMS22L NEU3 OS9 SHC4 SPON1 GGT5 CDK18 OR4N2 ELAVL4 CHST4 PIGM CUL9 ATP1B3 DCAF15 MDC1 DNAH8 RPL10A

Column: Table_3.xlsx-Sheet1-Unnamed_1
Genes (906): CLPB CHCHD6 DDAH1 HPS5 CDKN2C ARPP19 UGP2 PMS1 EMC2 PCDHB10 SETD4 SHMT1 CRIP2 S100PBP CD274 XRCC5 ANKAR PRELID3B UGT2B4 PDX1 CASP14 DNAJB8 ABCC4 KAT5 UBQLN1 APIP TMEM69 TNNT1 CFAP91 PCED1A SCYL1 KIF27 COL17A1 ITPR1 CLIC5 ALKAL2 DNAH2 DRD3 RNF186 ZFHX2 TFEB AASDHPPT LRCH1 H1-4 SCNN1G EMCN HDAC8 RPS3A NGDN DNAJB5 RAB39A WAC TRHDE ERO1A PI16 KCNK16 FBN1 OR51V1 RPL23A FTH1 GLDN OR51B5 CYP4F2 EIF4H RBBP4 ZSCAN2 FOLR1 ATP1A4 SLC2A12 GRIK2 INA PLEKHA1 OR52M1 IARS1 MPEG1 PPM1A GLRA2 ZNF473 DCAF10 PCSK5 AKAP9 SUMF1 RFC2 FHIT UCHL5 HNRNPA2B1 TMTC2 RBX1 NEMF SSR1 CCSER1 SYT5 MINDY2 LRIG2 APH1B CHMP4B RREB1 MRGBP PLIN1 BRCC3 DNAJC5 ZNF596 RAD51C LDHA ACVR2A AP2S1 NR1I2 PABPN1 COA3 FKBP3 NDC80 AOC2 HLTF PTPRH EZH1 GAL3ST3 CCDC83 IL5RA ERBB4 DNAJA1 MEGF11 NDUFB8 HEXD USP25 ATP5F1A CELF5 GSTO1 MSH6 GBP6 PSMD11 PYCR1 CEP76 LMNTD2 ATF5 LSM6 SEC11A SGSH ZBTB12 LRRC7 NUP62 EID1 AKAP12 OGFOD3 CPVL ARL5B CCDC7 HMGN1 TRIM65 CORO2B PLAU ITGA1 POLR1B NUCKS1 TDRD1 FAM111B LRRC45 WDR93 CPAP CNTNAP1 ARMC7 IGSF8 SPRY2 CCT6A GFRA1 KIF3A COX10 TAT SLC22A10 SPATA31F3 OTUD3 ACAT2 TLL2 CENPC PCDHB15 NFIB IL17RA TMEM54 MAX ARHGEF11 HRAS PGC PSMD1 URAD DPYD IMMP1L CNTN4 EBF1 TENT4B ASNSD1 EPS8L1 RPL21 TPM3 RHOU NFKBIA DMXL2 AFAP1L2 ANXA5 EEFSEC EHMT2 RPL10 ZSCAN5B FBXO11 IQCJ PARD6B CHN2 SAG GPAM B3GNT2 SIGLEC5 UQCRC2 EHBP1L1 ECT2L VRK3 ADCY7 TMEM181 GTF2F1 ATP2C2 CPO PLXNA1 TM6SF1 PPFIA1 ERLIN2 ZNF526 OR52K1 TEX14 MUTYH BLTP3B PHRF1 GCGR SLC22A17 GMDS ALDH1L1 OR52P1 SLC25A51 CAGE1 GYG1 COL11A1 EFCAB10 KAT2B TOP1 IL13 XRCC4 RPL9 VPS54 DDA1 ABO GSTO2 RBM34 CA1 RBMS3 GRIK1 DDX18 ERCC6L2 MAP2K5 FRS3 TMEM150C SFR1 GNPNAT1 PLXDC2 DTNB AK1 CSNK1E NSUN2 ST13 PAFAH1B3 SLC25A17 MYL11 DNAH7 GRM8 PRDX3 RASGRF1 NMB EFEMP1 LTBP3 IFNA14 ETV3L G2E3 MDH1 HTR2B RPS6 PARP4 EFS BRINP3 C4B_2 BLCAP DPP6 KIT CYP4F22 ATP5PD XPNPEP3 ARPC1A CILK1 ACTA1 PWP1 RPL26 THTPA GSTA4 FNTB HIF1AN SLC41A3 MYADML2 TNFSF4 ARRDC3 CNFN PSMG3 CENPP ZNF644 BTF3 PID1 IDH2 MCTP1 CAMK2D GALK2 CCDC92 SECISBP2L GFPT1 ABRACL NFIA JAK1 ULK1 USP40 DYNLRB1 HAS2 PRKCI ABCB5 MAN2C1 CYP2C18 ERBB3 TMEM230 SMAD5 KBTBD3 TMEM270 RCBTB1 GTF2H1 RCSD1 LAMA1 ACP1 PZP CA12 FRY OR2T11 HFE ENPP5 EEF1A1 KCNJ9 ARMC9 RFK NEIL1 VAV1 PARD3B MITF PCDHB5 SPRED3 ATP12A PAWR CUL1 KCTD2 ENPP4 SAP30 UAP1 OR51L1 PIGM KCNK7 DNTT RNF17 BLNK SMCR8 RPS26 VPS13B ZNRD2 ANAPC11 SCAPER MAGEF1 FLII ZNF208 RASA3 PRDM4 CAV1 TICRR BNC1 ATP1B3 SYT7 CLIP2 MTA1 RAB7B EFHD1 DCP1B SS18L1 RHCG ZNF322 KCNS1 PPME1 DGKD KLHL27 UNC93A SLF1 DYNLT1 UBE2L3 GSTA2 OR52I2 NT5C2 AKR1A1 SLC26A11 ACAA2 NEO1 FRMPD1 PCDHB16 KCNQ5 COL9A3 KBTBD12 PKP3 WDR73 SLC25A23 STK4 ZCRB1 TMEM60 EZR KCNJ15 NONO GSR SORBS2 SAXO4 ABCB10 PRL CFAP58 CYP21A2 EPHA6 DNAH3 AOC3 C2CD3 ECPAS ZNF165 CBR4 PCCA PPP1R3E WFDC1 WDPCP AKR1B1 FZD3 CTSH SLC26A9 ELP4 GPR137C PDHX CISD3 ZNF703 ARHGEF26 AGPAT5 ASTN2 HPCA TPT1 LRRD1 UBE2QL1 TMEM184B PRKDC REPS1 MYO5A YPEL2 WNT3 SSU72 KHSRP OR52A1 PSMC6 BLOC1S5 RPL17 BANF1 MAP3K2 SKIC2 MPHOSPH8 PCDHB7 VPS13A TBPL1 FXR2 HMG20A ABTB3 DNAJB7 WNT8B FARSB ONECUT1 NCOR2 UBE2U PCDHB6 SYNGAP1 VAV3 FLT3 KCNJ13 KIF6 KIFC1 OR52A5 IL6 STARD13 SKIL MAGI2 SGK1 NAIP KIF7 SHC4 PCDHB11 PHOX2A IL4I1 ARL14EP CCDC91 VWF RO60 CFB YARS1 NSMCE2 TNFAIP3 CCNI2 ORC4 LRRC10B INPPL1 PGM2L1 LDAF1 TOE1 ST3GAL5 UTP14A ALG10B STOML2 FANCM TNNI3 P4HB PPP2R3B CARD14 FSHB MFNG CA13 IRX6 RIC8B RAMP2 ADCY2 ENDOV TRPC7 RELA AP1G2 MTX2 MGA RNASEH2C SACK1F SF3B2 TNFSF18 COG5 VCAN DNAH10 OPALIN CREG1 GSK3A ATP8B4 HNRNPA1 HACL2 NUFIP2 TMEM121 NARF SLC17A8 TIPRL ESD PHTF2 SETDB2 DTX4 RPGRIP1L CCDC93 TNNI3K CEACAM4 HYDIN CACNA1C MRPL58 YEATS4 CDK5RAP2 PDZD9 ANO9 HTR2A NRP2 FNDC3A PLGRKT FSTL5 PPIA POU2F1 ADAM10 CST6 SMN1 GATA2 ARID1B FOLR2 ACER2 SH3RF1 XKR5 NELFE ZBTB2 PCDHB8 KCNH5 PINLYP VWA8 MPPED2 SYT10 MORF4L1 MAPT IDNK GNB1 BDP1 LLGL1 PHKA1 UQCRH NRG3 TULP4 KLF15 WBP1L PCGF6 CD164 SLC16A5 NTM MIEF2 PPM1E TRIM38 NPB HBE1 PPP1R27 COMMD4 PCYT2 MAFG SNAP91 ZNF771 KLF12 SRD5A1 ST3GAL1 ZNF345 DNTTIP2 SLC41A1 DCTPP1 OSGEPL1 BTBD16 PACS1 ALYREF CRYBA1 RPS25 ZNF280D KRIT1 SACK1G CDK13 FAIM2 UTRN PRPSAP2 HSPA9 ZNF667 GHR CENPX CAB39L GLIS3 SLC16A2 SLC5A10 CUL5 ADA2 IKZF4 RFX3 DOCK9 PARP8 ERCC3 TCF12 OR51M1 DDX10 EIF4G3 CYP51A1 PTPN1 CACYBP ALKBH5 TARDBP ADAM20 TPRG1 PSME4 ASPSCR1 CEACAM6 EXOSC3 KCNK5 OR52I1 PRICKLE4 TUT7 HMMR ARHGDIA CATSPER1 TIGIT CHST4 NT5C RNH1 ARF6 RBM43 PIK3C2G PUS1 BCL2L2 MYO5C GPHN MYO15A RFX4 VPS25 PTPN12 SAT2 PM20D1 PIGO PPP3CA KLHDC2 NAALADL2 MICAL3 EP300 MARVELD3 TMEM87A DXO KCNJ10 NMI FOXN3 MEGF9 FAM89B RXFP2 PEAK1 PHIP KCTD8 EHBP1 NR3C1 SPIRE1 SHB TP53 NTSR1 SEC31B ATOSB GPBP1L1 TESK2 STARD10 MET BRD7 TTL PSPC1 CCDC186 DENND4C ZNF583 SERF1A VCL TBC1D17 TCFL5 PECR RPL30 LIPE SYDE1 CSH1 DNMT3A HACD4 FNDC5 TOGARAM1 ZNF827 RRP36 CDS2 OGFR CRIP1 METTL18 PRDM8 ASCL4 CCDC17 ME1 SYTL3 DIDO1 G3BP1 CEP57L1 PCDHB4 CINP CNTNAP3 ARAP1 MRPL17 CIC DHRS7 NSF TMEM260 CUX1 BCL2L13 RAB8B CD247 NLRP7 TECPR2 NASP GSTA1 FAF1 PTGIS NNAT NUP133 MTCH1 ITPRIP RPL35 MYH7 TEX22 DGKI DOP1A KCNH1 BCAS1 SCYL3 TMEM196 RNASEH2B CCDC88C DNAH8 POLR1F BECN1 KLHL1 ZBTB9 MEX3B CRHR1 INO80 RRM1 DMXL1 PCNX3 ERF TMEM45A TXNDC5 RAF1 CUTA DHX36 NOTCH3 SCYL2 GDPD4 RSBN1L PCNA SPATS2 IPO8 MAGEB3 OPTN PRPF39 EBP GRK5 PDE2A ATXN7L1 NOL8 CDX2 USP18 SLC24A3 CPSF7 DNAAF3 RNF19B LRRC56 MEGF8 TBC1D16 TRMT10B DIO2 TMEM145 HTRA1 NCAPD3 SEMA4B FMN2 ACTR6 WDR7 METTL4 GSK3B KCNJ4 URB2 LCT DNAJC21 SPESP1 HNRNPK CBR1 UNCX RAD50 OPRM1 TRIM68 MRPS9 MMP17 CDC16 LAD1 CAMK2G HPDL TMEM138 GABBR2 CHD2 CHAMP1 PDHA1 XPNPEP1 IZUMO2 STYX NTN4 DEPDC4 TOP3A ZNF23 CMTM5 DEDD2 KLK10 KCNK17 NEDD4 CEACAM7 DLEU7 GRAP PAN3 PTDSS2 RLIM SLC35F2 GLRX2 PPCDC SMCHD1 CCDC28A ANP32A RDH13 TOMM20 ANKS1B UBE2N GANC SART1 P4HA3 DNAJC24 CDKAL1 ITPKB WNK4 NKX2-1 RINT1 EEF1E1 SIPA1 SCD

Column: Table_3.xlsx-Sheet1-Unnamed_2
Genes (850): BLVRA CSMD1 ABRAXAS2 H2BC1 TDRD1 ARRDC3 ATM RPL26 LIPC ERF BCAS4 MYO5A RNH1 CD164 ATG101 SNX30 ANO2 CCDC86 SNX4 CAMK2D ALPK1 RIMS2 CHRM5 RNF186 RFK COA1 ZCCHC24 MED13L STXBP5 SESN2 HGF CFLAR SKIC3 PCDHB7 ATP1B1 MYADML2 SAP30 MBNL1 FNDC3A NPAT CTIF C2CD3 HMG20A SFMBT1 KCNG3 ATF7IP USP6NL EXOSC3 DEPTOR FLOT2 PSME4 OR51E1 MPEG1 TPRG1 TMEM230 AP1M1 EXOC3 HAS2 HRAS NDUFB8 DUT CNTN4 SLC9A6 RAB33A PKD2L2 LYRM1 VMAC RPS12 AVPR1A MTCL3 ESRP1 OR52A5 RO60 PTPN1 OR51V1 RPL17 LDLRAD4 NBPF4 NOX5 ZNF182 AGTR1 RNF17 DRC9 SLC24A2 DOCK9 SMCHD1 VIL1 SRSF3 HIBADH ASB15 PABPC1L NSUN2 EFEMP1 ANP32E BDP1 RAMP3 OR51G2 OSR2 HNRNPA0 TOMM20 MET SLC17A5 GMDS IRAK3 MGARP CBR1 ZNF839 TENM1 SUOX NNT RFC2 NOD2 CNTN5 ME1 LAMA1 MINDY2 ZMYND8 XRRA1 PTPN3 PCDHB16 RXFP2 BZW2 ZC3H15 ZBTB46 LMNTD2 FBXO11 RBM34 PPP4R1 CCSER1 INSM2 MAX MPHOSPH8 NBEA DUS3L BAIAP2L2 ATP8B4 IFT27 SACK1G VPS41 OVCH1 GLIS3 DCP1B INTS8 SKIC8 PCDHB5 AMPD2 ZC3H4 HNRNPUL1 TMEM160 RANBP3 PMS1 ANKS1B DNAJA1 PKD1L2 MPL IRX6 CINP EFHD1 SYT1 MRPL48 HOXC9 DEDD2 ITIH4 ELP4 IL17RA CDK2 MTM1 PTGDR2 PYM1 ENPP3 GSTO2 ZNF521 QRSL1 PRPF19 AIFM1 NEK8 TLE2 AP1AR INO80 ZNF526 GIMAP4 FXR2 NEK4 MTX2 METTL21C CCDC187 DNMT3A ITPRIP SV2B EXT1 TUBG2 ERLIN2 NPAS1 TRIM68 DMRT2 CLIC5 UVRAG ANXA2 FMN2 PRRC2B ZFYVE27 PLCD4 KLC2 ARHGAP42 SVIL ADA2 CUX1 PSPC1 OR52K1 UBE2QL1 ROBO1 OR51B5 VIPR1 POGLUT2 ADGRF3 ATP5F1A BLTP3B CIC IKZF4 DNTT ACER2 ERCC6L2 TEX15 ADAM29 GIMAP7 NME7 MATN2 MAPKAP1 GSTO1 LONP1 BTF3 PRKDC BRCC3 ANKRD37 OSGEPL1 TARDBP ITGAM ADAM10 RETREG3 TASOR2 RPGRIP1L PACS1 PCDHB4 DMXL1 CCDC172 FAM114A1 SCGN SELENOS THRA PAPPA2 PPP1R9B EIF4B SFRP5 FAM222B MAGEB4 CDC20 ERGIC2 BLOC1S5 FZD3 DPP6 SS18L2 FSIP2 EZH1 DPYSL4 MUC3B PAX7 SLC5A10 DNAH3 DOP1A DGKA AFF2 CCDC110 TMEM17 SNX13 ARL5B RPL23A PRR22 OR52I2 DENND4C COPS2 FLT1 PPME1 SH2D7 ABCC4 WNK4 HOXC11 KDM3B ATG5 FUT9 UBXN6 STRADA ZDHHC11 CEP72 ANGPT1 EPHA6 LRRC27 PSMD3 GRIK1 MAP4K4 PSMD10 SIGLEC5 RFX3 ARG1 ABCB5 OR52M1 MIX23 CHRDL1 NR4A1 USP25 RAB1B ACTR2 RAB38 LRRK2 RRAGD ZNF596 SYNE1 ATP8A1 PEAK1 TENM2 SNX16 TXNRD2 HDDC2 EPB41L2 HOXC12 CPAP GNB1L ARHGAP15 TBC1D2B CACNA1C ACAT1 TLCD1 HNRNPA1 TNFSF9 SYDE1 RASGEF1A NSL1 ACSBG1 BICDL1 SLPI DNAJC24 CLIC4 REEP3 MDH1 VPS25 SCYL2 ERICH5 POLR2F ANAPC4 DNAJC5 EIF4E CENPK CHP1 NDUFV2 BECN1 CUL5 PLXNA1 ANKAR PLXNC1 FKBP3 SAMD8 KLF3 PLAGL1 ALDH2 NDUFA11 TMCO4 MAGEA8 PDLIM3 GAN CCDC93 TAMM41 PKP3 HADHA EEF1A1 TUBG1 USP18 USP37 LRRC3C AGR2 CAPN14 LHX3 DPY19L4 SLC25A51 GNL3L GSDMB ARAP1 RPS25 KAT6B HOXD1 PCYOX1 EIF3J CDRT4 TMEM109 TRIM64 FAM53C PFDN6 HOXC4 PM20D1 FAM209A NIPAL2 SETD4 ONECUT1 POLM TRMT10B DNAH10 ERICH3 ARID2 ARL14EP RPL6 SORBS2 P4HA3 RBMX2 UST TRH OR52I1 DCAF12L2 VPS13B TP53 C8A IL1RAPL2 WNT8B GRAP CNTNAP3 CNOT9 NFIA OTUD1 UFSP2 VCAN UBE3D RPL18A SHPRH FAM78B PCDHB8 ARPC1A MLLT10 PITPNB DEGS1 CAPS APOL3 NAIP KCNH5 DECR2 RPS4X SAE1 RAB5B ATP1B3 WDPCP ALG10B GABRR1 LGI2 PAFAH1B3 PELI1 SLF1 FRMPD1 RUBCN ARHGEF37 STK3 TCF4 NRG3 SLC9A3 ARPP19 WNT2 SNRPG CYLD RAMP2 PRKAR2B SRD5A1 CLIP2 GARIN6 SPACA5 NUCKS1 ZGPAT DMRT1 BMP5 RALGAPA1 TRA2A VMP1 MIMS1 HBE1 STK32C STK4 PLA2G6 PARD6B SEPTIN5 CCDC92 TSR2 DSCC1 PDE2A CPB1 GTSF1 BLNK RSPO3 GP1BB CSNK1A1 SLC44A5 SHB SPRY2 EIF4H GSK3A AOC3 UQCRC2 RAB11FIP2 TOGARAM1 GLDN MMD YWHAB KCNS1 NAP1L1 ZEB1 B4GALNT4 MAD1L1 WNK3 DLEU7 FAF1 CTDSPL2 FAM90A5 DTNB BLTP1 SLC4A4 TATDN3 TPPP POU5F1 JAK1 ANO9 TMEM184B RFX4 PCDHB11 AFAP1L2 COMT CDS2 FGD1 SPATA45 PRMT1 OXCT1 AASDHPPT AHRR DAB1 CENPC HIF1AN CIB3 DIO3 MACC1 RXFP3 GSTA1 PSIP1 TLR6 CIB2 HSFX3 ZNF280C SLC45A4 TECPR2 RHCG HSPA4L PRDM7 KCNQ5 FEZF1 WWC1 SEC31B MTMR1 VSIG4 LRRC10B SLC24A4 GLT8D1 FAM13A RWDD2A SOX10 TNNI3K HCN4 RTN4IP1 TES GNL3 NFIC RXFP1 YEATS4 RHOA TAF2 ATP12A KDM6A PICK1 DMD OLA1 HACL2 COA4 NEO1 RTKN2 SPRED2 SIL1 H2AC1 LRRC30 CLEC16A MAGEB3 LMX1A IL13RA2 IDH2 CD1D GRK5 NRTN AGO4 NAV2 GOLGA7B TPM3 SAMD5 TMEM145 EXD1 CHAF1A GDI2 TRMT11 PPIF SLC23A2 MITF FAM32A TMEM196 MREG SMN1 CUBN PLPBP ADAMTS7 LDAF1 SCD RNF217 OAF TCEA1 DDX18 CLSPN MEGF8 DDX10 AMELX ARVCF SLC41A1 CCM2 SHROOM2 AVEN PLCL1 PTDSS2 DOCK8 KRT80 PPWD1 ANTXRL TMEM132A GRM5 TMBIM4 DEPDC4 ADAM20 ACTR6 FLVCR1 UBE2L3 IDH3A SMIM13 RPS26 RNASEH2B PWWP2B DTX4 CD99L2 DNAJB13 CDKN2C ERAL1 DCAF10 SH3GL1 HOXC8 SEPTIN7 RPL30 SLC40A1 RBM43 HYDIN ITIH3 ITIH1 NET1 CASP14 TLE1 FHL5 CATSPERD SFR1 RNMT LMOD2 CAV1 SLC15A3 TMEM270 CHCHD6 PHRF1 SLC2A4RG LRRC53 SNCA LRCH3 GALNT11 CNST SPATA31E1 POMP DEXI GRID2 NAA15 GPBP1L1 CCDC7 COA3 TOMM34 RIC8B TOP1 IMPACT OTUD3 CRTAC1 KLK10 ACVR1B CDC25C NOP56 FANCM RPS6 HECW1 TNFSF4 UAP1 OR5D13 PPIA KLHL1 TRIM23 WDR17 XKR5 CNBP MC5R SAT2 MC2R SOX5 DENND3 CYP4F22 SLC30A9 HNRNPA2B1 MUSTN1 TPP2 GSTA4 FRY ANKRD6 STC1 OR10Q1 PCSK5 SLC4A1 CELF5 NMI DUSP29 GSR CACNA2D3 UCP2 SLC16A8 PDSS2 GSTM1 QRFPR IL5RA SNX20 TRIM72 SEC22C THSD4 HMGN1 CSF3 DYSF CIITA HOXC5 HPSE2 DENND1C SOX1 VLDLR FYTTD1 NDUFC1 PPFIA1 GALK2 MED14 PCDHB6 FOXD4L1 SLC11A1 ANKRD12 SAXO4 KANK1 FNTB GPR143 CIAO2B PCED1A DNAH2 RYR1 FAM13B NUCLEOLIN EPHA5 ARHGAP6 PCNA ORMDL3 DIS3L2 PCDHB10 FGF5 CBLB PARD3B EEF2 ACOT11 KCNJ13 ADAD1 SPCS1 GSTA2 AGPAT5 MTA3 ASB13 MEMO1 STIMATE PDE11A AOC2 RFX8 CILK1 PRPF39 CFAP58 ARHGAP32 CARD10 CSGALNACT2 HADHB ATOSA CNN3 SLC46A2 TAMALIN TTC28 RPL10 MAFF SERF1A PARP4 RPS23 SSX1 PMEL CEACAM6 KMT2C KBTBD3 DNTTIP2 HOXC10 OR51I2 MAFG CCDC91 MYO5C MSH6 TMEM156 MYOT CADPS2 IMMP1L SYT7 SLC13A2 ZNF703 OR52B2 IL15 RFTN2 DNAJA4 MED23 EDIL3 CYP4F2 DCUN1D3 QSOX2 TRNT1 CACYBP FASTKD4 LRRC56 POU2F3 PYCR1 FKBP8 RIN3

Column: Table_3.xlsx-Sheet1-Unnamed_3
Genes (301): ZBTB12 NPB PRPSAP2 TAT HNRNPA2B1 RLIM CUL5 MYO15A EHBP1L1 ARHGEF26 UCHL5 VCL CRIP2 SLC16A2 EHMT2 PLEKHA1 IFNA14 CDX2 BCAS1 STYX BLNK TOP3A USP18 HTR2A RPL23A SUMF1 ZNF473 ARID1B VWA8 ATP5PD SS18L1 NR3C1 MRPL58 DYNLT1 SCAPER XKR5 GDPD4 NFIA POLR1F ULK1 NCOR2 B3GNT2 CPO CSH1 PPIA UBE2U GLDN KCNH5 EZR SHMT1 PCNX3 CFAP91 SMAD5 ZNF345 P4HB RASA3 ATP1A4 LLGL1 IGSF8 TMEM69 ARMC7 TNNT1 NTSR1 SLC35F2 GFPT1 CCDC88C CNTN4 RELA RAB7B SPRED3 MFNG PHTF2 PHKA1 MEGF9 AKR1B1 CCDC186 RSBN1L ANAPC11 SPATS2 MMP17 MRGBP PHIP DNAJC5 TENT4B BRCC3 PPFIA1 CA13 NRP2 ALKBH5 ASTN2 LSM6 DNAAF3 RPS26 SLC26A11 AGPAT5 PSMC6 RDH13 DNAJC21 AFAP1L2 CRYBA1 FTH1 RO60 FRY GSK3B DXO KLHL1 HFE MIEF2 MYADML2 PGC PPP2R3B RPL10 NUP62 IL5RA SLC26A9 UBQLN1 OR52A5 NR1I2 CYP21A2 HDAC8 HAS2 DNAH8 MGA SKIC2 IZUMO2 SYTL3 SECISBP2L CDC16 AP2S1 KCTD2 ASPSCR1 SYT7 IPO8 SHC4 LTBP3 CARD14 DDX10 ERO1A TDRD1 PID1 ZNF23 CFB PIGM EBP NT5C RBBP4 MYH7 BANF1 EPS8L1 RAB8B TCFL5 HMGN1 C4B_2 PAN3 DNAJA1 FHIT ESD REPS1 URAD STARD13 KLHL27 UGT2B4 IL4I1 PLAU FRS3 GPBP1L1 RAD50 KCNK7 ADCY2 SIGLEC5 RFX3 HTRA1 ZNF322 IL6 VPS13A CHCHD6 SLC16A5 TNNI3 UTP14A ZNRD2 ATF5 COL11A1 SCYL1 EPHA6 BRD7 FOXN3 NKX2-1 PSMG3 SYT5 CHAMP1 CDK13 EEF1A1 NGDN NEO1 CDK5RAP2 IARS1 SYNGAP1 RAD51C HNRNPK CCSER1 TNFAIP3 IL13 DPYD CCDC28A OR52A1 SLC24A3 ALYREF SMCR8 KCNH1 TRIM65 FAM89B RBMS3 PM20D1 PTPN12 BRINP3 CUTA SH3RF1 TMEM196 ECT2L H1-4 ABCC4 FLT3 EBF1 MTA1 ABRACL MAGI2 CA1 GLIS3 CRIP1 TFEB COL9A3 ITGA1 MAGEF1 BLOC1S5 CUX1 GPR137C CAMK2G CEACAM6 TPT1 MAP3K2 FLII ITPKB LRCH1 PCYT2 DYNLRB1 ARPC1A OPRM1 KCNJ10 PRICKLE4 KIF27 TRIM38 HNRNPA1 COMMD4 CHST4 TMEM121 PDX1 LRRC7 VRK3 PYCR1 RCSD1 ATP1B3 DEPDC4 ZBTB9 GMDS PTPRH SCYL2 PIK3C2G TBC1D17 ZFHX2 EID1 TMEM45A TMEM60 APH1B SORBS2 MAFG ADAM20 RAB39A TM6SF1 SIPA1 CDKAL1 KCNJ9 HACD4 ARHGDIA SYT10 FSTL5 KIFC1 ZNF280D CCT6A RPS3A CISD3 NELFE GLRX2 NUFIP2 PUS1 OGFR BTBD16 TMEM181 SGSH FZD3 ADCY7 GNPNAT1

Column: Table_3.xlsx-Sheet1-Unnamed_4
Genes (93): ARPC1A ZCCHC24 BLOC1S5 IL5RA SPATA31E1 PPIA GNL3L DDX10 RPS4X DSCC1 ABCC4 CUX1 PPFIA1 HSFX3 DIS3L2 PKD2L2 PSMD10 NPAS1 ATM CFLAR SCYL2 GPBP1L1 ADAM20 MYADML2 BRCC3 CCSER1 ARHGAP15 KLHL1 AP1AR DEPDC4 FAM13B ANXA2 DNAJA1 CEACAM6 GLIS3 SRSF3 USP18 CNTN4 OR52A5 RO60 EEF1A1 PM20D1 HAS2 PDSS2 RPL23A MAFG AFF2 SORBS2 GABRR1 MIX23 EPHA6 EPHA5 AFAP1L2 BCAS4 RPL10 FGF5 DNAJC5 SLC13A2 DEPTOR TDRD1 ASB15 TAF2 ARHGEF37 HNRNPA1 CARD10 AGPAT5 OR5D13 CIAO2B CUL5 XRRA1 ATP1B3 LMOD2 TMEM196 PYCR1 BLNK DAB1 EEF2 ALDH2 GLDN NEO1 GMDS RPS26 RFX3 CHRDL1 XKR5 NFIA HMGN1 CHCHD6 HNRNPA2B1 SYT7 KCNH5 NBEA FRY

Column: Table_3.xlsx-Sheet1-Unnamed_5
Genes (307): FXR2 HRAS IMMP1L BLOC1S5 AFAP1L2 RNH1 HBE1 CNTNAP3 ANO9 DEPDC4 GALK2 CLIC5 ACER2 HMG20A PLXNA1 SERF1A HNRNPA2B1 ARPP19 PTDSS2 TP53 NSUN2 CDKN2C FRY CILK1 PCDHB5 PPFIA1 BECN1 TARDBP GSTO2 KCNH5 PKP3 CDS2 SCYL2 AOC2 ABCC4 TMEM145 RBM43 PCSK5 RHCG RFX4 GSTO1 PCDHB6 NRG3 NMI GSK3A OR52I2 TNFSF4 HMGN1 CLIP2 ERLIN2 OSGEPL1 DDX18 CASP14 ABCB5 HACL2 SMN1 PARD6B TPM3 CINP FANCM KBTBD3 HNRNPA1 DNAH2 EEF1A1 CEACAM6 RNF17 EXOSC3 MINDY2 TMEM270 RNF186 ME1 VPS13B EFEMP1 OR51B5 OR51V1 NUCKS1 ALG10B DMXL1 CCDC92 KCNS1 MEGF8 ERCC6L2 CCDC91 GLIS3 TMEM230 WNT8B ERF PRKDC ZNF526 LDAF1 ADAM10 ATP1B3 DOCK9 RO60 DNAJA1 PARD3B PAFAH1B3 MPEG1 PCED1A SRD5A1 DNAJC24 MAGEB3 CACYBP TMEM196 EFHD1 EPHA6 TOP1 ATP5F1A DNMT3A DTX4 ADAM20 DEDD2 IRX6 RPL23A SETD4 IKZF4 ATP12A IL5RA ITPRIP MPHOSPH8 PRPF39 PPIA BRCC3 UAP1 MYADML2 RPL26 PARP4 YEATS4 PPME1 GSR PHRF1 JAK1 CACNA1C GRAP DNAH3 PCDHB4 AASDHPPT PCNA SFR1 TPRG1 CPAP ARPC1A ADA2 UBE2QL1 PMS1 SACK1G RPGRIP1L ARAP1 TRIM68 PCDHB10 OTUD3 WNK4 ARL14EP NFIA STK4 MAFG LRRC10B CCDC93 GRIK1 FBXO11 OR52A5 DNTTIP2 TRMT10B EZH1 IDH2 SAP30 GLDN GPBP1L1 AOC3 MYO5C FAF1 RXFP2 FNTB SPRY2 CUX1 SAXO4 RIC8B MITF MET GSTA2 XKR5 PTPN1 BLNK RPS25 DDX10 DNTT SEC31B NEO1 VPS25 TNNI3K IL17RA SCD ANKS1B SLF1 PM20D1 HIF1AN SMCHD1 RFK PACS1 TECPR2 CUL5 CHCHD6 PYCR1 FNDC3A KLK10 FRMPD1 HYDIN LRRC56 LAMA1 VCAN DTNB C2CD3 WDPCP COA3 SYT7 CCSER1 RFX3 FKBP3 RFC2 ANKAR BTF3 UBE2L3 GMDS RAMP2 OR52I1 BDP1 DCP1B SYDE1 PCDHB11 CFAP58 DNAH10 SLC5A10 DOP1A MYO5A KLHL1 MAX PSME4 NDUFB8 CYP4F22 RPS26 KCNJ13 DCAF10 OR52K1 CENPC CD164 LMNTD2 SIGLEC5 SHB MSH6 P4HA3 ELP4 PDE2A SORBS2 CNTN4 RPL10 MTX2 CIC ZNF596 ZNF703 DENND4C GSTA4 ARRDC3 FZD3 USP25 GRK5 RPL17 KCNQ5 BLTP3B NAIP UQCRC2 EIF4H USP18 PCDHB7 TMEM184B CAMK2D TOMM20 CAV1 CELF5 ACTR6 ARL5B PCDHB8 RBM34 MDH1 CCDC7 DNAJC5 TDRD1 ATP8B4 HAS2 DLEU7 PCDHB16 GSTA1 ONECUT1 RPS6 PSPC1 OR52M1 AGPAT5 SLC25A51 TOGARAM1 PEAK1 SAT2 CBR1 DPP6 RPL30 SLC41A1 FMN2 INO80 CYP4F2

Column: Table_3.xlsx-Sheet1-Unnamed_6
Genes (54): ARPC1A BRCC3 ADAM20 DDX10 TDRD1 GPBP1L1 NEO1 RFX3 DNAJC5 BLOC1S5 CHCHD6 IL5RA HAS2 RPL23A EPHA6 USP18 GLDN AFAP1L2 RPS26 PM20D1 DNAJA1 SYT7 FRY AGPAT5 CEACAM6 GLIS3 CNTN4 MYADML2 CCSER1 TMEM196 PPFIA1 GMDS ABCC4 XKR5 NFIA CUL5 KLHL1 BLNK RPL10 ATP1B3 HNRNPA1 MAFG KCNH5 DEPDC4 PPIA EEF1A1 HMGN1 SORBS2 SCYL2 HNRNPA2B1 RO60 CUX1 OR52A5 PYCR1
